Paper: PMC6556705
Gene lists read by software from the paper's tables and supplementary files (Rummagene). Names were converted to human gene symbols, whatever the organism studied; row order is not kept.

Column: bgz001_suppl_supplementary_figures.docx-4-Unnamed_0
Caption: and adjacent tissue (ATM) were obtained from patients undergoing gastric or oesophageal cancer surgery (**Supplementary Table 1**)  Click here for additional data file
Genes (20): ABR, CERCAM, CHAC1, COL5A1, FAT1, MGAT3, SEL1L3, SELENOP, SGCG, SLC6A9, SPARC, SPON2, SPRY1, STOM, SULF1, SYNM, TBX2, TGFBR2, WNT2B, ZNF536

Column: bgz001_suppl_supplementary_figures.docx-5-Unnamed_0
Caption: and adjacent tissue (ATM) were obtained from patients undergoing gastric or oesophageal cancer surgery (**Supplementary Table 1**)  Click here for additional data file
Genes (20): ABCC4, AKR1B1, CD248, DENND2A, FGFRL1, KLF2, LAMA5, LIMCH1, MTHFD1L, PPARG, PSAT1, RASIP1, RFTN1, RSPO3, SHMT2, SLC7A1, SLC7A5, SPON2, SULF2, TARS1
